Paper: PMC2628613
Gene lists read by software from the paper's tables and supplementary files (Rummagene). Names were converted to human gene symbols, whatever the organism studied; row order is not kept.

Column: 394.nxml--C
Caption: 2 diabetic patients (2 women and 4 men), 3 of whom were insulin treated (**Table 1**)  Patients and control individualsC1C2C3C4C5C6C7C8C9C10C11C12D1D2D3D4†D5†D6†
Genes (12): C12orf57, DIO3, C4A, C9, MAB21L3, DIO2, C6, C5, C7, ACKR2, C2, C3
